Paper: PMC7690952 (part 3 of 3)
Source: Rummagene, which extracts columns of genes from supplementary tables. Genes are given as human symbols even where the study used another organism, and not in the table's order.

Column: elife-58277-fig6-data2.xlsx-raw_data_and_normalised_data-Gene_names
Caption: Mass spectrometry data used in Figure 6e
Genes (823): ABCA8, ABCD3, ABCE1, ABCF2, ACADM, ACAT1, ACLY, ACP1, ACTB, ACTG1, ACTR3, ADAR, AFDN, AFG3L2, AGK, AGPAT1, AHCY, AHSA1, AIFM1, AIMP1, AIMP2, AKAP8L, ALCAM, ALDH18A1, ALDH1B1, ALYREF, AP1M1, AP2M1, AP3D1, APMAP, ARCN1, ARL6IP1, ARL6IP5, ARPC1A, ASCC3, ASNS, ASPH, ATAD3A, ATAD3B, ATP1B3, ATP2A2, ATP5F1A, ATP5F1B, ATP5F1C, ATP5F1D, ATP5ME, ATP5MF, ATP5MG, ATP5MJ, ATP5MK, ATP5PB, ATP5PD, ATP5PF, ATP5PO, ATXN2L, AURKAIP1, BCAP31, BCL2L13, BCLAF1, BMS1, BRIX1, BSG, BYSL, C11orf98, C1QBP, C1orf35, C8orf33, CALML5, CAND1, CANX, CAPRIN1, CASC3, CBR1, CBR3, CBX5, CCDC47, CCT3, CCT4, CCT5, CCT6A, CCT7, CCT8, CD151, CD47, CD81, CDC27, CDC42, CDC5L, CDC73, CDK5RAP2, CEP170, CHCHD3, CHEK1, CHLSN, CHMP6, CHTOP, CISD2, CKAP4, CLIC1, CLTC, CMSS1, CNIH4, CNP, COA3, COIL, COL1A1, COMT, COPA, COPB1, COPE, COPG1, COX4I1, COX5A, COX5B, COX6B1, COX6C, COX7A2, COXFA4, CPSF2, CRNKL1, CSE1L, CTPS1, CYB5A, CYB5B, CYB5R1, CYB5R3, CYP51A1, DAD1, DAZAP1, DCD, DDOST, DDRGK1, DDX1, DDX17, DDX18, DDX21, DDX23, DDX24, DDX27, DDX46, DDX5, DDX50, DDX54, DERL1, DHCR24, DHCR7, DHRS7, DHX15, DHX16, DHX29, DHX30, DHX36, DHX57, DHX9, DIMT1, DIS3, DKC1, DNAAF5, DNAJA1, DNAJA3, DNAJC19, DPM1, DPM3, DSG2, DYNC1H1, EBNA1BP2, EEF1G, EEF2, EFTUD2, EIF2A, EIF2D, EIF2S1, EIF2S2, EIF3D, EIF3H, EIF4A1, EIF4A3, EIF4E, EIF4G1, EIF4G2, EIF6, ELAVL1, ELOB, EMC10, EMC2, EMC4, EMC7, EMD, ENO1, EPRS1, ERC1, ERH, ESD, ESYT1, ETFA, EXOSC10, FAF2, FAM120A, FAM162A, FAM3C, FARSA, FASN, FASTKD4, FAU, FBL, FDPS, FEN1, FIP1L1, FKBP4, FKBP5, FTSJ3, FUBP3, FUS, FYTTD1, G3BP1, G3BP2, GALNT2, GANAB, GAPDH, GART, GCN1, GEMIN5, GMPS, GNAS, GNB1, GNG12, GNG5, GNL2, GNL3, GOLGA5, GOSR1, GPATCH4, GRPEL1, GRSF1, GRWD1, GSPT1, GSTA4, GSTM2, GSTM3, GSTP1, GTF2I, GTPBP4, H1-0, H1-10, H1-3, H1-4, H4C1, HACD3, HADHA, HADHB, HM13, HMOX1, HMOX2, HNRNPA0, HNRNPA1, HNRNPA2B1, HNRNPA3, HNRNPAB, HNRNPD, HNRNPDL, HNRNPF, HNRNPH1, HNRNPH2, HNRNPK, HNRNPL, HNRNPLL, HNRNPM, HNRNPR, HNRNPU, HNRNPUL1, HP1BP3, HPRT1, HS2ST1, HSD17B12, HSFY1, HSP90AA1, HSP90AB1, HSPA5, HSPA8, HSPA9, HSPB1, HSPD1, IARS1, IDH2, IDH3A, IGF2BP1, IGF2BP2, IGF2BP3, IK, IKBIP, ILF2, ILF3, ILK, ILKAP, IMMT, INTS1, IPO7, IPO9, IQGAP1, IRS4, ITGB1, ITPA, IVD, JAGN1, KHDRBS1, KHSRP, KIF23, KIF2A, KPNA2, KPNB1, KPRP, KRI1, KRR1, KRT1, KRT10, KRT14, KRT16, KRT2, KRT5, KRT9, KTN1, LARP1, LARP7, LARS1, LAS1L, LBR, LCLAT1, LDHA, LDHB, LETM1, LMAN1, LMAN2, LMAN2L, LMNB1, LMNB2, LONP1, LRPPRC, LRRC10B, LRRC47, LRRC59, LSM12, LTV1, LUC7L3, LYAR, M6PR, MARCKS, MATR3, MCM5, MLEC, MOGS, MOV10, MPDU1, MPHOSPH6, MRM3, MRPL11, MRPL12, MRPL15, MRPL16, MRPL2, MRPL22, MRPL23, MRPL27, MRPL28, MRPL3, MRPL38, MRPL40, MRPL41, MRPL44, MRPL46, MRPL47, MRPL48, MRPL54, MRPL55, MRPL9, MRPS15, MRPS17, MRPS18B, MRPS2, MRPS21, MRPS22, MRPS23, MRPS25, MRPS26, MRPS27, MRPS31, MRPS34, MRPS35, MRPS5, MRPS9, MSH2, MSI1, MSI2, MT-ATP6, MT-CO2, MTCH2, MTDH, MTHFD1, MTHFD1L, MTREX, MYBBP1A, MYH10, MYH9, MYL6, MYO1B, MYO1C, MYO1D, MYO6, NAA15, NAMPT, NAP1L1, NARS1, NAT10, NCBP1, NCLN, NDUFA11, NDUFA13, NDUFA2, NDUFAF2, NDUFB3, NDUFS1, NDUFS3, NDUFS6, NDUFS8, NDUFV1, NFXL1, NHP2, NIFK, NIPSNAP1, NKRF, NNT, NOM1, NONO, NOP16, NOP2, NOP58, NPM1, NSDHL, NSUN2, NUB1, NUCLEOLIN, NUFIP2, NUP155, NUP205, NUP93, NUP98, NXF1, OCIAD1, OSTC, P4HA1, PA2G4, PABPC4, PABPN1, PAM16, PARP1, PATL1, PCBP1, PCK2, PCNA, PDE12, PDHB, PDIA6, PDS5A, PDS5B, PES1, PFN1, PGAM5, PGP, PGRMC1, PGRMC2, PHB1, PHB2, PHF6, PHGDH, PKM, PLRG1, PNN, PNO1, POGZ, POLDIP3, POLR1C, POLR2H, POLR3A, POP1, PPAN, PRAF2, PREB, PRIM2, PRKAR2A, PRKDC, PRKRA, PRP4K, PRPF19, PRPF3, PRPF31, PRPF40A, PRPF6, PRPF8, PRRC2A, PRRC2C, PRXL2A, PSIP1, PSMC1, PSMC2, PSMC4, PSMC5, PSMC6, PSMD2, PSMD3, PSMD6, PTGES3, PTPN1, PTRH2, PURA, PVR, PWP1, PYCR1, PYCR2, PYGL, RAB14, RAB1A, RAB1B, RAB2A, RAB7A, RAE1, RALA, RALY, RAN, RANBP1, RARS1, RASGRP3, RBM14, RBM25, RBM26, RBM34, RBM39, RBM42, RBMX, RBMX2, RECQL, REEP4, RFC1, RFC3, RFC4, RO60, ROCK2, RPL10, RPL10A, RPL11, RPL12, RPL13, RPL13A, RPL14, RPL15, RPL17, RPL18, RPL18A, RPL19, RPL21, RPL22, RPL22L1, RPL23, RPL23A, RPL24, RPL26, RPL26L1, RPL27, RPL27A, RPL28, RPL29, RPL3, RPL30, RPL31, RPL32, RPL34, RPL35, RPL35A, RPL36, RPL36A, RPL36AL, RPL37, RPL37A, RPL38, RPL4, RPL5, RPL6, RPL7, RPL7A, RPL8, RPL9, RPLP1, RPLP2, RPN1, RPN2, RPS11, RPS12, RPS13, RPS14, RPS15, RPS15A, RPS16, RPS17, RPS18, RPS19, RPS2, RPS20, RPS23, RPS24, RPS25, RPS29, RPS3, RPS3A, RPS4X, RPS5, RPS6, RPS7, RPS8, RPS9, RRBP1, RRP1, RRP12, RRP1B, RRS1, RSL1D1, RTCB, RTN1, RTN4, RTRAF, RTTN, RUVBL1, SAE1, SAP18, SART3, SBDS, SCAMP1, SCAMP3, SCAMP4, SCARB2, SCD, SCO1, SDHA, SDHB, SDHD, SEC11A, SEC22B, SEC61B, SEC61G, SEC62, SEC63, SELENOI, SERBP1, SERPINH1, SF1, SF3B1, SF3B2, SF3B3, SF3B4, SF3B6, SFN, SFPQ, SFXN1, SLC16A1, SLC1A5, SLC25A10, SLC25A11, SLC25A3, SLC25A5, SLC29A1, SLC35F6, SLC3A2, SLC7A1, SLC7A3, SLIRP, SLK, SMARCA5, SMC1A, SMC3, SMU1, SND1, SNRNP200, SNRNP40, SNRNP70, SNRPA, SNRPA1, SNRPB2, SNRPC, SNRPD1, SNRPD2, SNRPD3, SNRPE, SNRPF, SON, SPCS1, SPCS2, SPCS3, SPIRE2, SPTBN2, SRP14, SRP19, SRP54, SRP68, SRP72, SRP9, SRPK1, SRRM1, SRRT, SRSF1, SRSF10, SRSF2, SRSF3, SRSF4, SRSF5, SRSF6, SRSF7, SSB, SSR1, SSR4, STAU1, STK10, STOML2, STT3A, STT3B, STX12, STX7, SUCLA2, SUCLG1, SUGT1, SUPV3L1, SURF4, SURF6, SYNCRIP, TARDBP, TARS1, TBL2, TCOF1, TCP1, TES, TEX10, TFRC, THOC2, THRAP3, THUMPD1, TIAL1, TIMM44, TLN2, TM9SF2, TMED10, TMED2, TMED3, TMED4, TMED5, TMED7, TMED9, TMEM109, TMEM143, TMEM192, TMEM43, TMPO, TMX1, TOMM20, TOMM22, TOMM34, TOMM70, TPM4, TRA2B, TRAM1, TRIM28, TSFM, TSLIG3A, TSLIG3B, TSPAN3, TSPYL1, TSR1, TUBB, TUFM, TXN, U2AF2, U2SURP, UBAP2L, UBE2M, UBL5, UCHL5, UPF1, UQCR10, UQCRB, UQCRC1, UQCRC2, UQCRQ, USP10, USP39, VAMP3, VAMP7, VAPA, VAPB, VARS1, VAT1, VDAC1, VDAC2, VDAC3, VIM, VMA21, VPS35, XPO1, XRCC6, XRN2, YARS1, YBX1, YBX3, YTHDC1, YTHDC2, YTHDF2, YWHAH, YWHAQ, ZBTB11, ZC3H11A, ZC3H18, ZC3HAV1, ZCCHC17, ZCRB1, ZFC3H1, ZFR, ZMPSTE24, ZNF326, ZNF768

Column: elife-58277-fig6-data2.xlsx-All_peptides-Gene_names
Caption: Mass spectrometry data used in Figure 6e
Genes (861): ABCA8, ABCD3, ABCE1, ABCF2, ACADM, ACAT1, ACLY, ACP1, ACTB, ACTG1, ACTR3, ADAR, AFDN, AFG3L2, AGK, AGPAT1, AHCY, AHSA1, AIFM1, AIMP1, AIMP2, AKAP8L, ALCAM, ALDH18A1, ALDH1B1, ALDH1L2, ALYREF, AP1M1, AP2M1, AP3D1, APMAP, ARCN1, ARL6IP1, ARL6IP5, ARPC1A, ASCC3, ASNS, ASPH, ATAD3A, ATAD3B, ATP1A1, ATP1B3, ATP2A2, ATP5F1A, ATP5F1B, ATP5F1C, ATP5F1D, ATP5ME, ATP5MF, ATP5MG, ATP5MJ, ATP5MK, ATP5PB, ATP5PD, ATP5PF, ATP5PO, ATXN2L, AURKAIP1, BCAP31, BCL2L13, BCLAF1, BMS1, BRIX1, BSG, BYSL, C11orf98, C1QBP, C1orf35, C8orf33, CALML5, CAND1, CANX, CAPRIN1, CASC3, CBR1, CBR3, CBX3, CBX5, CCDC47, CCT3, CCT4, CCT5, CCT6A, CCT7, CCT8, CD151, CD47, CD81, CDC27, CDC42, CDC5L, CDC73, CDK5RAP2, CEP170, CFL1, CHCHD3, CHEK1, CHLSN, CHMP6, CHTOP, CISD2, CKAP4, CLIC1, CLTC, CMSS1, CNIH4, CNP, COA3, COIL, COL1A1, COMT, COPA, COPB1, COPE, COPG1, COX4I1, COX5A, COX5B, COX6B1, COX6C, COX7A2, COXFA4, CPSF2, CRNKL1, CSE1L, CTPS1, CYB5A, CYB5B, CYB5R1, CYB5R3, CYP51A1, DACH1, DAD1, DAZAP1, DCD, DDOST, DDRGK1, DDX1, DDX17, DDX18, DDX21, DDX23, DDX24, DDX27, DDX3X, DDX46, DDX5, DDX50, DDX54, DERL1, DHCR24, DHCR7, DHRS7, DHX15, DHX16, DHX29, DHX30, DHX36, DHX57, DHX9, DIMT1, DIS3, DKC1, DNAAF5, DNAJA1, DNAJA3, DNAJC19, DPM1, DPM3, DSG2, DYNC1H1, DYNLL1, EBNA1BP2, EEF1B2, EEF1G, EEF2, EFTUD2, EIF2A, EIF2D, EIF2S1, EIF2S2, EIF2S3, EIF3D, EIF3H, EIF4A1, EIF4A3, EIF4E, EIF4G1, EIF4G2, EIF6, ELAVL1, ELOB, EMC10, EMC2, EMC4, EMC7, EMD, ENO1, EPRS1, ERC1, ERH, ESD, ESYT1, ETFA, EXOSC10, FAF2, FAM120A, FAM162A, FAM3C, FARSA, FASN, FASTKD4, FAU, FBL, FDPS, FEN1, FIP1L1, FKBP4, FKBP5, FTSJ3, FUBP3, FUS, FYTTD1, G3BP1, G3BP2, GALNT2, GANAB, GAPDH, GART, GCN1, GEMIN5, GMPS, GNAS, GNB1, GNG12, GNG5, GNL2, GNL3, GOLGA5, GOSR1, GPATCH4, GRPEL1, GRSF1, GRWD1, GSPT1, GSTA4, GSTM2, GSTM3, GSTP1, GTF2I, GTPBP4, H1-0, H1-10, H1-3, H1-4, H3-3A, H4C1, HACD3, HADHA, HADHB, HLA-B, HM13, HMOX1, HMOX2, HNRNPA0, HNRNPA1, HNRNPA2B1, HNRNPA3, HNRNPAB, HNRNPC, HNRNPD, HNRNPDL, HNRNPF, HNRNPH1, HNRNPH2, HNRNPK, HNRNPL, HNRNPLL, HNRNPM, HNRNPR, HNRNPU, HNRNPUL1, HP1BP3, HPRT1, HR, HS2ST1, HSD17B12, HSFY1, HSP90AA1, HSP90AB1, HSPA5, HSPA8, HSPA9, HSPB1, HSPD1, IARS1, IDH2, IDH3A, IGF2BP1, IGF2BP2, IGF2BP3, IK, IKBIP, ILF2, ILF3, ILK, ILKAP, IMMT, INTS1, IPO7, IPO9, IQGAP1, IRS4, ITGB1, ITPA, IVD, JAGN1, KHDRBS1, KHSRP, KIF23, KIF2A, KPNA2, KPNB1, KPRP, KRI1, KRR1, KRT1, KRT10, KRT14, KRT16, KRT2, KRT5, KRT6A, KRT9, KTN1, LARP1, LARP7, LARS1, LAS1L, LBR, LCLAT1, LDHA, LDHB, LETM1, LMAN1, LMAN2, LMAN2L, LMNB1, LMNB2, LONP1, LRPPRC, LRRC10B, LRRC47, LRRC59, LSM12, LTV1, LUC7L2, LUC7L3, LYAR, M6PR, MARCKS, MATR3, MCM5, MLEC, MOGS, MOV10, MPDU1, MPHOSPH6, MRM3, MRPL11, MRPL12, MRPL15, MRPL16, MRPL2, MRPL22, MRPL23, MRPL27, MRPL28, MRPL3, MRPL38, MRPL40, MRPL41, MRPL44, MRPL46, MRPL47, MRPL48, MRPL54, MRPL55, MRPL9, MRPS15, MRPS17, MRPS18B, MRPS2, MRPS21, MRPS22, MRPS23, MRPS25, MRPS26, MRPS27, MRPS31, MRPS34, MRPS35, MRPS5, MRPS9, MSH2, MSI1, MSI2, MT-ATP6, MT-CO2, MTCH2, MTDH, MTHFD1, MTHFD1L, MTREX, MYBBP1A, MYH10, MYH9, MYL6, MYO1B, MYO1C, MYO1D, MYO6, NAA15, NAMPT, NAP1L1, NARS1, NAT10, NCBP1, NCLN, NDUFA11, NDUFA13, NDUFA2, NDUFAF2, NDUFB3, NDUFS1, NDUFS3, NDUFS6, NDUFS8, NDUFV1, NFXL1, NHP2, NIFK, NIPSNAP1, NKRF, NNT, NOM1, NONO, NOP16, NOP2, NOP58, NPM1, NSDHL, NSUN2, NUB1, NUCLEOLIN, NUFIP2, NUP155, NUP205, NUP93, NUP98, NXF1, OCIAD1, OSTC, P4HA1, PA2G4, PABPC1, PABPC4, PABPN1, PAM16, PARP1, PATL1, PCBP1, PCBP2, PCK2, PCNA, PDE12, PDHB, PDIA6, PDS5A, PDS5B, PES1, PFN1, PGAM5, PGP, PGRMC1, PGRMC2, PHB1, PHB2, PHF6, PHGDH, PKM, PLRG1, PNN, PNO1, POGZ, POLDIP3, POLR1C, POLR2H, POLR3A, POP1, PPAN, PPP1CC, PRAF2, PREB, PRIM2, PRKAR2A, PRKDC, PRKRA, PRP4K, PRPF19, PRPF3, PRPF31, PRPF40A, PRPF6, PRPF8, PRPS1, PRRC2A, PRRC2C, PRXL2A, PSIP1, PSMC1, PSMC2, PSMC4, PSMC5, PSMC6, PSMD2, PSMD3, PSMD6, PTBP1, PTGES3, PTPN1, PTRH2, PURA, PVR, PWP1, PYCR1, PYCR2, PYGL, RAB10, RAB14, RAB1A, RAB1B, RAB2A, RAB35, RAB5C, RAB6A, RAB7A, RAB8A, RAC1, RAE1, RALA, RALY, RAN, RANBP1, RAP1B, RARS1, RASGRP3, RBM14, RBM25, RBM26, RBM34, RBM39, RBM42, RBMX, RBMX2, RECQL, REEP4, RFC1, RFC3, RFC4, RHOA, RO60, ROCK2, RPL10, RPL10A, RPL11, RPL12, RPL13, RPL13A, RPL14, RPL15, RPL17, RPL18, RPL18A, RPL19, RPL21, RPL22, RPL22L1, RPL23, RPL23A, RPL24, RPL26, RPL26L1, RPL27, RPL27A, RPL28, RPL29, RPL3, RPL30, RPL31, RPL32, RPL34, RPL35, RPL35A, RPL36, RPL36A, RPL36AL, RPL37, RPL37A, RPL38, RPL4, RPL5, RPL6, RPL7, RPL7A, RPL8, RPL9, RPLP0, RPLP1, RPLP2, RPN1, RPN2, RPS10, RPS11, RPS12, RPS13, RPS14, RPS15, RPS15A, RPS16, RPS17, RPS18, RPS19, RPS2, RPS20, RPS23, RPS24, RPS25, RPS26, RPS27, RPS27A, RPS29, RPS3, RPS3A, RPS4X, RPS5, RPS6, RPS7, RPS8, RPS9, RRBP1, RRP1, RRP12, RRP1B, RRS1, RSL1D1, RTCB, RTN1, RTN4, RTRAF, RTTN, RUVBL1, SAE1, SAP18, SART3, SBDS, SCAMP1, SCAMP3, SCAMP4, SCARB2, SCD, SCO1, SDHA, SDHB, SDHD, SEC11A, SEC22B, SEC61A1, SEC61B, SEC61G, SEC62, SEC63, SELENOI, SERBP1, SERPINH1, SF1, SF3B1, SF3B2, SF3B3, SF3B4, SF3B6, SFN, SFPQ, SFXN1, SLC16A1, SLC1A5, SLC25A10, SLC25A11, SLC25A3, SLC25A5, SLC25A6, SLC29A1, SLC35F6, SLC3A2, SLC7A1, SLC7A3, SLIRP, SLK, SMARCA5, SMC1A, SMC3, SMU1, SND1, SNRNP200, SNRNP40, SNRNP70, SNRPA, SNRPA1, SNRPB2, SNRPC, SNRPD1, SNRPD2, SNRPD3, SNRPE, SNRPF, SON, SPCS1, SPCS2, SPCS3, SPIRE2, SPTBN2, SRP14, SRP19, SRP54, SRP68, SRP72, SRP9, SRPK1, SRRM1, SRRT, SRSF1, SRSF10, SRSF2, SRSF3, SRSF4, SRSF5, SRSF6, SRSF7, SSB, SSR1, SSR4, STAU1, STK10, STOML2, STT3A, STT3B, STX12, STX7, SUCLA2, SUCLG1, SUGT1, SUPV3L1, SURF4, SURF6, SYNCRIP, TARDBP, TARS1, TBL2, TCOF1, TCP1, TES, TEX10, TFRC, THOC2, THRAP3, THUMPD1, TIAL1, TIMM44, TLN2, TM9SF2, TMED10, TMED2, TMED3, TMED4, TMED5, TMED7, TMED9, TMEM109, TMEM143, TMEM192, TMEM43, TMPO, TMX1, TOMM20, TOMM22, TOMM34, TOMM70, TPM4, TRA2B, TRAM1, TRIM28, TSFM, TSLIG3A, TSLIG3B, TSPAN3, TSPYL1, TSR1, TUBB, TUBB4B, TUFM, TXN, U2AF1, U2AF2, U2SURP, UBAP2L, UBE2M, UBL5, UCHL5, UPF1, UQCR10, UQCRB, UQCRC1, UQCRC2, UQCRH, UQCRQ, USP10, USP39, VAMP3, VAMP7, VAPA, VAPB, VARS1, VAT1, VDAC1, VDAC2, VDAC3, VIM, VMA21, VPS35, XPO1, XRCC6, XRN2, YARS1, YBX1, YBX3, YTHDC1, YTHDC2, YTHDF2, YWHAH, YWHAQ, ZBTB11, ZC3H11A, ZC3H18, ZC3HAV1, ZCCHC17, ZCRB1, ZFC3H1, ZFR, ZMPSTE24, ZNF326, ZNF768

Column: elife-58277-fig5-data1.xlsx-LotB_lpg_1621-Gene_names; elife-58277-fig5-data1.xlsx-LotC_lpg_2529-Gene_names; elife-58277-fig5-data1.xlsx-Raw_Data-Gene_names; elife-58277-fig5-data1.xlsx-Raw_Data-Gene_names_1
Caption: Mass spectrometry data used in Figure 5a and b
Genes (148): ALDOA, ARCN1, ATP1A1, ATP1B1, ATP1B3, ATP5F1A, ATP5F1B, ATP5F1C, ATP5F1D, ATP5ME, ATP5PB, ATP5PD, ATP5PF, ATP5PO, BCLAF1, BOLA2, BSG, CAD, CALML5, CANX, CCT3, CCT5, CFL1, CHCHD3, CKAP4, CLNS1A, CNOT1, COPA, COPB1, COPG1, COX5A, CSE1L, CYB5R3, DCD, DDOST, DNAJA1, DOCK4, DPYSL2, DSP, EEF1D, EIF3I, EIF4B, ELMO2, EMD, ENO1, ERH, GAPDH, GOLGA3, H4C1, HDX, HNRNPH1, HNRNPK, HNRNPM, HSP90AB1, HSPA5, HSPA8, HSPA9, HSPD1, HSPE1, IPO7, IPO8, IRGQ, JAK1, KPNB1, KPRP, LRRC59, MARCKS, MAT2A, MBP, MYCBP, MYL6, NEFL, NONO, NPM1, OBI1, ODR4, OGT, OTUD4, PABPC1, PABPC4, PCNA, PGRMC1, PHB1, PHB2, PHGDH, PHKA1, PHKA2, PHKB, PHKG2, PLP1, PPIA, PPM1B, PRDX1, PRKDC, PRMT5, PSMC3, PSMC4, PSMC5, PSMD4, PSPC1, RAB7A, RBM10, RIOK1, RPL13, RPL27, RPL8, RPLP1, RPLP2, RPN1, RPS18, RPS5, RPS8, RUVBL1, RUVBL2, SCRIB, SEC61B, SFXN1, SLC1A2, SLC25A3, SLC25A5, SLC3A2, SMN1, SNRPD2, SPIN1, SPINDOC, SRRM2, STK38, STK38L, STOML2, STT3A, SUN2, TCP1, TET2, TFRC, THRAP3, TMEM33, TMPO, TNRC6B, TRIM21, TUBB, TUBB2B, TUBB4B, TUFM, UQCRC1, VDAC1, WDR77, YBX1, YWHAE

Column: elife-58277-fig5-data1.xlsx-All_peptides-Gene_names
Caption: Mass spectrometry data used in Figure 5a and b
Genes (471): ACADM, ACTG1, ACTN4, AHSG, AIFM1, AIMP1, AIMP2, ALB, ALDH9A1, ALDOA, ALMS1, APOD, ARCN1, ARL6IP1, ATAD3B, ATP1A1, ATP1A3, ATP1B1, ATP1B3, ATP2A2, ATP5F1A, ATP5F1B, ATP5F1C, ATP5F1D, ATP5IF1, ATP5ME, ATP5MF, ATP5MG, ATP5MK, ATP5PB, ATP5PD, ATP5PF, ATP5PO, ATXN10, AZGP1, B2M, BAG2, BANF1, BCAP31, BCAS2, BCLAF1, BOLA2, BSG, CAD, CALML5, CALU, CANX, CASC3, CASP14, CBX3, CCDC88C, CCT2, CCT3, CCT4, CCT5, CCT7, CCT8, CD99, CDK1, CEP170, CEP70, CFL1, CHCHD3, CHD3, CHP1, CIAO1, CKAP4, CKB, CLASP2, CLN6, CLNS1A, CLPTM1, CNOT1, CNOT2, CNOT3, CNOT7, CNOT9, COPA, COPB1, COPB2, COPE, COPG1, COPRS, COX4I1, COX5A, COX5B, CSE1L, CSTF2, CTNNB1, CTPS1, CYB5A, CYB5R3, DAD1, DARS1, DCAF8, DCD, DDB1, DDOST, DDRGK1, DDX17, DHCR7, DNAJA1, DNAJA2, DNAJB6, DOCK4, DPM3, DPYSL2, DSC3, DSG1, DSP, EEF1B2, EEF1D, EEF1E1, EEF1G, EEF2, EIF2AK3, EIF3B, EIF3I, EIF4A1, EIF4A3, EIF4B, EIF6, ELMO2, ELOC, EMC2, EMD, ENO1, ENO2, ERH, FABP5, FAR1, FARSA, FKBP1A, FLG2, FLNA, FLOT1, GAPDH, GEMIN6, GLO1, GNB1, GNB2, GOLGA3, GSN, H4C1, HACD3, HADHB, HAX1, HBA1, HDX, HM13, HNRNPA1, HNRNPAB, HNRNPC, HNRNPF, HNRNPH1, HNRNPK, HNRNPM, HRNR, HSP90AA1, HSP90AB1, HSPA12A, HSPA5, HSPA8, HSPA9, HSPD1, HSPE1, IMMT, INA, IPO4, IPO5, IPO7, IPO8, IRGQ, IRS4, IVNS1ABP, JAK1, JPT1, JUP, KARS1, KATNAL2, KDM3B, KDM4B, KHDRBS1, KHSRP, KPNB1, KPRP, KRT1, KRT10, KRT14, KRT16, KRT17, KRT2, KRT5, KRT6A, KRT6B, KRT78, KRT9, LAMP1, LAMP2, LAMTOR5, LDHB, LETM1, LGALS7, LMNB1, LRPPRC, LRRC59, LSM14A, LTBP1, LYZ, MARCKS, MARCKSL1, MAT2A, MAX, MBP, MDH1, MDH2, MIF, MLF2, MMGT1, MRPL12, MT-ATP6, MTHFD1, MTHFD1L, MYCBP, MYH9, MYL6, MYO6, NACA, NAMPT, NCAPG, NDFIP1, NDUFA5, NDUFB10, NDUFS6, NEFL, NEFM, NOMO1, NONO, NPM1, NPM3, NSDHL, NUCLEOLIN, NUP93, OBI1, ODR4, OGT, OTUD4, PABPC1, PABPC4, PCBP1, PCNA, PDCD5, PFDN1, PFKFB3, PFN1, PGRMC1, PGRMC2, PHB1, PHB2, PHGDH, PHKA1, PHKA2, PHKB, PHKG2, PIP, PKM, PLP1, POF1B, POR, PPIA, PPM1B, PPP2R1A, PRAMEF4, PRDX1, PRDX6, PRKCSH, PRKDC, PRMT5, PROSER1, PRSS3, PSMA4, PSMA5, PSMC1, PSMC2, PSMC3, PSMC4, PSMC5, PSMC6, PSMD1, PSMD2, PSMD4, PSPC1, PTMA, PTMS, QPCT, QPCTL, RAB10, RAB14, RAB1A, RAB21, RAB2A, RAB5C, RAB6A, RAB7A, RAN, RANBP1, RANBP10, RANBP9, RBM10, RDH11, RIOK1, RPL12, RPL13, RPL14, RPL15, RPL18, RPL19, RPL21, RPL23, RPL23A, RPL24, RPL27, RPL27A, RPL28, RPL29, RPL3, RPL30, RPL34, RPL35, RPL4, RPL6, RPL7, RPL7A, RPL8, RPLP1, RPLP2, RPN1, RPN2, RPS11, RPS12, RPS14, RPS15, RPS16, RPS18, RPS25, RPS27, RPS28, RPS3, RPS4X, RPS5, RPS6, RPS8, RPS9, RUVBL1, RUVBL2, S100A6, S100A7, S100A8, S100A9, SBSN, SCAMP3, SCD, SCRIB, SCYL2, SDHA, SEC16A, SEC22B, SEC61A1, SEC61B, SEMG1, SERBP1, SF3B2, SF3B3, SFN, SFXN1, SFXN3, SLC16A1, SLC1A2, SLC1A5, SLC25A11, SLC25A3, SLC25A5, SLC25A6, SLC3A2, SLC7A1, SLC7A5, SLIRP, SMN1, SNAP29, SNRNP70, SNRPD2, SNRPD3, SNRPE, SOD1, SPATA32, SPATA7, SPIN1, SPINDOC, SPTAN1, SPTBN1, SRPRA, SRRM2, SRSF6, SSBP1, SSR4, STK38, STK38L, STMN1, STMN2, STOML2, STT3A, STX12, SUMO2, SUN2, TAB1, TAB2, TAF4, TCP1, TET2, TFRC, THRAP3, TIMM8A, TIMM9, TMED10, TMED3, TMED9, TMEM109, TMEM33, TMEM97, TMPO, TMSB10, TMX1, TNPO1, TNRC6B, TPD52L3, TPI1, TPP2, TRA2B, TRABD, TRIM21, TTLL11, TUBA1C, TUBB, TUBB2A, TUBB2B, TUBB4A, TUBB4B, TUBB8, TUFM, TXN, UBE2G2, UQCRC1, UQCRH, USP31, VAMP3, VDAC1, VDAC2, VKORC1, WDR26, WDR5, WDR77, XPO1, YBX1, YPEL5, YTHDF2, YWHAE, YWHAG, YWHAZ, ZNF365, ZNF439, ZYX
